Paper: PMC7237663 (part 6 of 6)
Gene lists read by software from the paper's tables and supplementary files (Rummagene). Names were converted to human gene symbols, whatever the organism studied; row order is not kept.

Column: 41467_2020_16239_MOESM7_ESM.xlsx-35_FigS7e-Gene
Genes (201): CCDC40, SMC1A, DNAAF6, CEP44, IQCE, IFT88, TRAPPC9, DNAI3, HERC2, IFT20, SPAG16, CIBAR2, KATNIP, CCT8, CEP95, IFT81, APC, CNTRL, DYNC2H1, NEK1, CEP89, PIBF1, RFX3, IFT56, CEP104, PROM1, RPGRIP1L, CROCC, GNAS, ATP6V1D, DRC7, ODF2, DNAL1, RSPH1, CALM1, LRRC23, TUBGCP2, DRC3, RSPH3, TCHP, WDPCP, HOOK3, DRC9, TBC1D32, DYNLT5, CFAP251, RSPH14, MAPRE3, DRC4, CCDC13, IQCB1, CEP128, DRC11, TEX9, CEP112, IFT46, MOK, RSPH10B, EXOC4, LZTFL1, DAW1, DYNC2LI1, DNAH7, PCM1, DNAH1, KIF24, CFAP73, PACSIN2, IFT172, CSPP1, CEP170, C2CD3, CEP290, DRC10, CFAP61, ATG5, IFT74, CETN2, CIMAP3, RP1, DYNLRB2, SEPTIN9, SDCCAG8, ITGB1, DRC8, POC1B, TEKT3, DNAAF1, OFD1, RSPH4A, RPGR, CC2D2A, GLOD4, IFT27, ENKUR, DNAH5, SNTN, TEKT1, SPAG17, CKAP5, SYNE1, KRT6A, LRRC49, DNAI4, DRC1, CROCC2, RABL2B, ODAD2, DNAJB13, CEP350, NME5, RSPH9, AGO2, CFAP52, PPP1R42, KIFAP3, MYB, CEP192, ROPN1L, KIF3B, KIF3A, DNAH9, CCT2, RIBC2, MNS1, SAXO6, BBS4, DYNC2I1, TMEM67, DNALI1, MIB1, AHI1, RAB11A, CFAP54, KIAA0753, MECOM, ARL6, IFT57, EFCAB7, TTLL5, TTBK2, RANBP9, SPICE1, ODF2L, ARMC9, CEP83, GRHL2, CDC14A, SCLT1, NEDD1, CCT5, DZIP1, IFT38, PCNT, GSN, AGBL2, INTU, PTCH1, CFAP46, BCCIP, FBXL13, HTT, STK36, AGR3, NIN, DYNLRB1, SEPTIN7, BBS9, TULP3, ALMS1, CEP162, DNAH11, MAP9, MAK, TTC8, DNAI1, KIF2A, KIAA0586, CFAP100, CETN3, DNAAF5, DYNLT3, PACRG, TCTN2, NEK5, CCDC66, SPAG6, CFAP91, IFT52, DZIP1L, CDK5RAP2, DNAH14, LCA5, ARL13B, SAXO2, DNAI2, ANKRD45, TTC21B, DRC2, CCT3, IFT122

Column: 41467_2020_16239_MOESM7_ESM.xlsx-37_FigS8e-gene
Genes (369): DDX41, IFT25, MTRFR, ENKUR, DNAJB14, EIF4B, IFI27L2, RSPH1, PCDH7, NDUFB1, ZFAND3, DUOX2, FOCAD, CAT, AZU1, STK17B, ARLN, RNF213, SLF2, BCAP31, C11orf16, TIPE1, ARL3, TP53I3, FTL, ATF3, MICOS13, DPF2, SELENOW, CRIP1, IPO5, TKT, FMN1, GAS2L2, ELOB, VMP1, IRF1, LRRC46, PIERCE1, FAM216B, SLC3A2, ZMYND10, DYDC2, EHF, CLBA1, BNIP3, CCDC80, ABR, ARPC1B, TEKT4, NDUFA2, EPHX2, SEMA3C, MAP1LC3A, ANP32E, COX8A, C11orf97, KLF6, ALDH7A1, CIMAP3, PLTP, CYBC1, AGR2, WDR38, CD164L2, DRC12, CFAP91, ZFP36, SLC44A4, H2AC8, HMGN3, IER2, TLE4, MAFK, JUN, GCNT2, MNS1, ALDH1A1, RBP1, PRKAR1A, PIN1, DSTN, CENPS, CEP89, FBXW9, POLR2I, ACYP1, NSFL1C, DCTN3, PGM2L1, VPS37B, AK8, SURF2, SYNJ2, H2AJ, MYO10, GTF2H5, SPEF1, CMTM6, NDUFAB1, CFAP126, CAPSL, LARP6, PEDS1, SNX17, AFF4, NDUFB6, PPP1R14C, DYRK1B, TECR, NQO1, B3GNT5, TUSC3, TUFM, FAM81B, DYNLT5, SRSF3, TRA2B, ST8SIA4, AP2B1, PSMB3, NEBL, WDR54, GOLGB1, FARSB, MFSD6, MLF1, KRAS, FKBP8, RHBDD2, NT5C3A, MIPOL1, NICOL1, MGMT, CKB, TMEM45B, CBR4, H2BC5, ZNHIT2, UBE2H, UQCRC1, CLIP4, CALM2, CFL1, CD164, PRSS23, ATP5MG, SNTN, TSPYL1, SOCS3, ZBTB7A, CIMIP1, LRRC23, PCSK1N, FOXC1, ACTR10, CH25H, HNRNPA1, EGR1, CES1, CCDC69, AKAP14, AKR1C1, ERGIC3, CD200R1, ATF7IP2, ATP1A1, MYADM, DPCD, EFHC2, ECT2L, BSG, CFAP276, SOD1, ANAPC13, LITAF, TMEM127, SGPP2, APRT, NONO, HSPH1, VPS51, MAP1B, PALLD, PLAAT3, CBR1, RABL6, FUCA1, IRAK3, FMO2, NXF1, TMF1, DEFB4A, MAPK8IP1, TUT7, MED24, COMMD6, TTC3, ERH, SPARCL1, LRTOMT, B3GNT7, UBXN11, REC8, ASPH, STOM, CCPG1, MANF, CD9, SAMHD1, ADH7, ABCA7, ACP2, PLPPR3, GON7, JUND, LRRC74B, ZNF714, DNPH1, AMOT, WEE1, GSN, ATG4B, LMNA, VSTM2L, BEST4, PEPD, DYNC2LI1, EYA2, LXN, CLDN3, SQSTM1, BAG1, PPP6R1, KRT4, IGFBP5, STOML3, RB1CC1, BRD2, CYB561, CCDC74B, PDE6B, MIDN, ITGB8, FUS, MIF, C22orf15, KYNU, FOS, SPTBN1, RP1, ORAI3, RUVBL2, KIF9, STYXL1, INTS6, NOP10, FAM229B, PSMA4, SNX3, EVL, CATIP, HERPUD1, SLC6A6, ATP5PO, CERS4, SAXO2, ZDHHC1, GPX2, CCT7, CPEB4, TTLL10, NFE2L2, SERF2, CCNL1, PDZK1IP1, PSMB5, ANKRD42, SLC20A1, PEX5, CFAP144, TAGLN2, ANXA4, SEMA3F, SNRNP25, IDS, MIMS2, TXN, LDLRAD1, B9D1, GPRC5A, ATP5MK, CD82, HSPA5, ARVCF, THOP1, CABCOCO1, DGCR6L, COX4I1, DNER, GDF15, HSBP1, EFCAB10, TNNC2, PRSS12, TACC2, DNAL1, CLXN, PHC3, ALG1, FAM133B, H1-2, ASF1A, NUDT4, BTG2, PPP1CB, GNAI2, RAB11FIP1, ACTN4, ROMO1, SPACA9, REXO4, CIMIP6, PERP, PDCD2, AKR1B1, WASHC2A, KLF2, PSMA1, DCDC2B, PSAP, DDX24, ATP6V0A4, DYNLT1, VCP, CCDC74A, PRDX1, CIPC, ME1, C12orf75, DNALI1, VIM, FBL, SEM1, ERCC1, C21orf58, PIAS1, RARRES2, GPX4, MUCL1, MRLN, SPMIP6, SERTAD2, PSENEN, ABHD2, TP53INP2, CYB5R3, ATP2A2, CYP4F11, RNF123, MTNAP1, UBE2L3, TRIP4, CABYR, CFAP73, ENOSF1, NEK5, PLD3, DIAPH2

Column: 41467_2020_16239_MOESM7_ESM.xlsx-39_Fig7bS9f-gene
Genes (1833): MTHFS, ZNF680, SEPHS2, GPC2, KANK2, MAL, NMU, RALGPS2, FOXP4, SECISBP2L, SRRM3, SMAD9, SOWAHC, YPEL3, IMPA1, NDUFC1, SST, CLDN23, CASP4, CSTF3, GAA, DNASE1, KIF5C, DKC1, UNC13B, TOP1, WBP1L, TSPAN8, SCNN1G, SERPINI1, ANKRD11, DHPS, ACOXL, PIM3, PCDHB4, TMED3, CMYA5, DNER, TFEB, DNAJC12, PPP3CC, DYNLL2, PRR15, CCDC88C, STK33, GFUS, ATF7IP2, ADGRV1, NMNAT2, MYO15A, STK32A, EVA1A, FAM167A, PURA, ZBED4, METRN, ETV6, ATF7IP, GABRB2, NAT16, NENF, CSTPP1, TM2D1, FRK, RBM6, CADPS2, BASP1, CHGA, ID4, CMTM8, DAPL1, FBLN7, GUCY1A1, DEPP1, SCN3A, LASP1, LDHA, AP3B2, CAMK2G, ADCY2, VWDE, CPNE2, NDUFS2, SLC38A11, CZIB, RAB15, ATP6V0D1, DCP2, TMEM171, AKAP11, CAMK1, SLC17A5, COX7A2L, ABHD8, MRFAP1, LIPA, NALF1, BPIFA2, CTSS, ALPL, DTX3, STK38L, RAMP2, HDAC9, MLXIP, SNRNP27, USP53, NT5DC3, STAP1, ARL6IP5, HID1, PIGP, MYL6, PPIL1, TCF3, CCDC91, SCG3, EIF3A, TTC39A, MARCHF9, AGO2, HAUS3, CSRNP3, AKT3, KLHL5, CCDC159, CARD16, GALNT18, TSPAN12, EEF1A2, TPD52L1, SLC9A7, CA8, CRABP1, RGS7BP, ATP5F1B, CCDC88A, SLC7A5, NR6A1, ADGRG1, RERG, OGFOD3, SEL1L, BTBD1, ATP6V0A4, RTL6, SRPK3, PHF14, PEMT, TMEM38B, RHBDL2, MYB, MKKS, VOPP1, GNL3, MTHFD2, GDF11, MANF, AMFR, SPATS2, FBXW7, PPP1R10, TRAK1, UPB1, SFT2D2, CEMIP2, C6orf89, NLGN4X, ATP6V1B2, MCTP2, H3-3A, TMEM50B, CDH22, HOXB5, PCBP1, QDPR, KCNB2, MARCKS, GOLGA7B, FMNL2, SLF1, TMOD2, RAB3D, ARPP19, PNPT1, LZTS3, PPFIA2, DLL4, LITAF, MARCHF10, CDC42, ADRB1, PAH, PDE9A, NUP210, ACADVL, PTPRD, PNMA1, YWHAG, SGCB, TLE2, PDCD11, ASCL2, BEST3, KCND3, CYCS, RGL3, BMERB1, PRMT1, ILDR1, MYO1C, PROM1, CARHSP1, PTPN21, FDPS, CACNA1A, H1-0, CRYBG3, PCBP3, PRELID1, TRIM44, FBXW2, REST, TUFM, SUCLG1, MYO10, USP11, SLC45A1, ATG3, NAP1L5, SCAMP5, VGF, ENPP5, TST, DEXI, WDR72, ADGRF5, FKBP3, NPTN, TNS3, MAN2B2, HMGXB4, MUC1, PARVB, CISD3, ZHX3, MANBAL, UBE2D4, FAF2, JMY, SLC8A1, SFPQ, THEMIS2, SCNN1B, AQP4, DDT, VKORC1L1, CYB561, AP3D1, TPRN, SRPK2, TLE4, SMPDL3A, DNAJC5B, CA9, PTGFR, PHF2, SCD5, FUS, LRP4, BEX1, ARGLU1, SCUBE2, IDH3A, ADGRF1, POU2AF3, INIP, IGSF9, KIF1A, SORBS2, PPP3CA, RBM47, ATP6V0E1, CLDN12, MAMDC2, NOL4, CFAP410, CD9, IL23A, NPM2, RAB11B, NBEA, FAM13C, SYN2, PLK2, CRACR2A, IDNK, KCNG3, IMMP1L, UROS, DOK6, CDH8, KIF19, RAB30, ZACN, PKP2, MAPK12, PARP6, LRRC8B, TBCA, TSPAN5, ABHD14A, ZMAT3, PRR15L, SPPL2B, FIG4, PLAAT4, TPH1, PKIB, HLA-G, ATP10D, SHOC2, TIMM13, SDHA, DYNC1H1, FDFT1, ILF2, NKX3-1, ACAT2, INA, METTL5, PEG10, RIMKLA, SHF, ADCYAP1, SLC25A29, PLCB4, BOD1L1, BNC2, SLC2A11, ARFGEF3, EHMT1, TET3, RRAGA, MOAP1, ADGRA3, RARB, RAC3, TNFRSF11A, CAMTA1, KLHL2, CCT2, ACVR1, NEB, LYST, JAG2, GPATCH2L, ABCA2, PAK1, IRGQ, LIN7A, GNG4, DPY19L2, ARPC3, CCSER2, CLCNKA, CLSTN2, ACSS3, CENPC, TMEM238, ZNF428, CEP126, SDF2L1, SHISAL1, HSD11B2, APLP2, SLC25A11, CERS6, NFE2L3, TCTA, FRMPD1, TMEM205, CCDC107, GPM6B, CFAP92, WSB1, GK5, FYN, KITLG, CDA, DISP2, ADCY5, SF1, SCAMP1, MYO1D, CCPG1, NIPSNAP3A, EGR3, NPDC1, LAMB2, TSPYL1, HTR3A, GPBP1, BID, RNASEH2C, EFCC1, SNN, CCDC24, B4GALT6, AMN, VPS37B, UBB, TWSG1, SMOC2, PSMB9, ISCA2, USP18, RAPGEF2, HLA-DPB1, HTATIP2, TRNAU1AP, KCNMB2, NSD2, CBY1, CDC42BPB, PTK2, KCNH6, SNRPE, CHD8, CLDN4, NAA30, MEGF6, GPI, THRB, NDUFB9, ISL1, CLIC6, SMTN, CNTNAP2, EGFR, RILP, EPHB1, ZBTB10, B3GALT2, MYZAP, KCNK1, SFTPB, HOXB4, ARHGEF9, RGCC, PLAGL1, NEDD4L, NRXN1, KCNK3, GRAMD2A, POMC, NFATC2, KLHDC8A, BCL7B, CUEDC2, RBL2, ZNF37A, LRRC34, SMARCE1, AGAP1, VMP1, MARCHF3, DNAJB2, UBE2E2, SGSM1, MAGED1, PRKACB, ARL4A, FKBP9, RNF168, ACTR3B, CYB5B, MVD, KCNA1, SOBP, ATP6V1B1, STAC2, RUNDC3A, CMC1, FAM234A, TEX264, FYB2, ZBED3, VWA5A, LYG2, SULT1C2, CARS2, LGALSL, ARL9, PCSK1, UBE2N, ANKRD36, CPLX2, JHY, DYRK2, LAMP2, ATP12A, LRP11, ZNF462, POMGNT1, COPRS, NSF, PNPLA8, LYSMD2, HOXB2, ANKRA2, SOCS1, ST8SIA5, TOX, NDUFB1, PAQR3, CDK5RAP2, CD302, ASNS, SH2B2, SERGEF, GNPDA2, ATP8A1, SMIM5, CA6, PRRT3, CAPZB, GOLM2, CCAR1, SEC61G, RGS3, GOT1, EPB41, EPS8, CRELD1, BTN3A2, SKIC3, EMC7, DMPK, KDM1A, CLCN3, BPTF, PCDH17, SDHAF2, GSN, TRAF5, CAMK2N2, RCAN3, SLC25A23, IRAK3, TSG101, SCD, COG6, HDAC2, VAPA, CHPF, KCNQ1, SYT7, GRB7, SMCO4, NEXN, CLEC7A, ZFHX4, SYNCRIP, SEC61B, FAHD1, MAP2, C1orf210, LINGO2, NIFK, SCRN3, HPS5, VAPB, CADM2, HSP90AA1, AFDN, LGALS1, PTPRN2, IFNGR1, NUDCD1, CHM, PIGF, DEF8, CCP110, CYP26C1, MICU3, WBP2, ITPRID2, SERP2, TRA2A, LUC7L, MYBPC1, FOXA2, ECI2, C6orf132, CHST1, CNIH1, FIBIN, TP53, ELAVL3, CSNK1G3, CASD1, BCLAF1, CLDN25, NDUFB8, NELL1, TMPRSS2, USP14, PPCS, TAGAP, BAMBI, DCAF6, TMEM116, ELOVL7, SUPT6H, SERF2, YIF1A, GPX3, PLEKHG7, SOX13, SLITRK6, IFI6, CALD1, CARD19, CENPW, SNX9, CAPN8, NCSTN, GSS, IFT57, PLCL1, HSD11B1L, MAPK13, ATL2, VKORC1, LY6H, FTH1, KRT81, SELENBP1, MADD, SLC38A10, AR, IFNGR2, TRIQK, METTL9, CYFIP2, CHST8, PDZRN3, SDC4, CRIP2, TINCR, RALYL, TCEAL1, TMEM154, IFI27L1, LPP, ZNF217, B4GALNT4, SCIN, SUGP2, CCDC68, ST6GAL1, SV2B, PKIA, MIS18BP1, MINDY3, CNKSR3, KCNH5, MARCHF4, HSP90B1, POSTN, RNF44, RBM25, PCDHB16, HK1, CGNL1, TFDP2, BLNK, PYCR2, CST3, PHF19, RORA, P4HTM, SYT1, ATP11C, C9orf152, COG2, HINT3, MACF1, KHDRBS2, ITIH5, RBFOX1, AGR3, SUSD4, ULK3, PCDHB15, RUNX2, PON1, HACD2, FAAH, CANT1, PHPT1, ACTR3C, SOD3, INSIG1, RPA2, SMIM24, REV3L, PLPP2, MTF2, FRMD3, SYMPK, SEL1L3, ANKRD36B, SEMA4D, MYEF2, TBC1D8, LENG9, CPNE1, PTGER3, SEC14L5, NMUR2, GPD1L, WIPI1, BAALC, STX19, CHN2, GRIP1, TECPR1, SUSD3, CAPN5, RTN4IP1, NUMB, SNTB1, P2RX6, SETD2, GAREM1, TSC1, MTMR3, PAK3, SPOCK3, NR0B1, IMPA2, ARL6IP4, GLYATL2, ATAD2B, ST6GALNAC4, GFRA3, HNRNPH1, LRPAP1, GSTT2B, METRNL, ST3GAL4, ANAPC13, TMEM132A, NUDT14, MPC2, AKR7A3, NOL4L, GFI1, HS3ST6, PIGH, SVIL, ZNF91, CPNE4, KANSL1, SYT5, NUCB1, FAT3, CRMP1, ANKRD35, FAM135A, SYP, FADS2, NFIC, MAF, GFPT1, RTL5, COBL, MAPK9, TPMT, LRFN2, ILF3, NME3, ATP2A2, PYGM, SRCIN1, PPDPF, MAPK10, ACAP2, PDIA3, CDKL2, PHACTR1, AKR7A2, SETD7, CDIPT, NHSL3, AKAP7, EGLN3, PSD, NFASC, STAU1, CXADR, EFR3A, SH3YL1, TBC1D9, TMCO4, SACM1L, CITED2, NDUFA2, SERPINI2, NOTCH2, DNAJC6, NIPSNAP1, FXYD6, ECM1, TRIM13, UBQLN2, RAB5C, ABRACL, FEZF2, VWA5B2, RBM4, INHBA, CELF3, CLIP3, DUS1L, SMARCC2, NAAA, NAV3, ZNF891, PTPRM, MTRFR, FHOD3, ZFAND5, TRIM47, DDC, CAPZA2, H2AJ, ANKRD9, IL6ST, EFHD1, STARD10, INSM1, SACK1F, FNDC3A, AGPAT1, NTN1, ZNRF1, RHOA, SLC22A17, GPX2, ESRRA, MAPRE2, LTBP2, SPINT2, ABHD5, SRARP, ARSA, DGKE, TCEAL7, ANKH, PIAS3, NCKAP5, ELAVL4, POLR3GL, RACGAP1, RRAGD, PFKP, SPX, MFHAS1, SCRN1, CCDC181, HNRNPU, HDIP1, SLC29A4, TCP1, PPP1R21, TRAP1, LARGE2, PIGM, MARCHF7, CLSTN3, DCAF13, KCNN3, CHST12, EID1, DISC1, ADAMTSL1, PDS5B, LYRM4, FRAT2, PPM1K, KDM5B, MCUR1, CAMSAP1, C1D, MICAL1, HADHA, PRKX, PDSS2, TBL1X, RGS17, TCAF1, DUSP2, APC, SLC36A4, PEPD, CELSR3, EPHB3, LHFPL7, MGAT4C, MDH1, SH3BGRL, PLEKHF2, PDCL, PRDX4, TBC1D4, JPH1, UST, STRBP, IRAG2, KCNH1, MPP3, TXNRD2, FKBP5, RYBP, PSIP1, TUBB, KDM4A, CHCHD7, PLD3, MALT1, GTF3C1, DNAJB9, KSR2, SLC35B1, TLN1, FAM89B, USH1C, MS4A8, CHGB, TRPM8, CPNE3, CAMK1D, CYB5A, ASCL1, SNCA, CAPRIN1, NID1, ATP5MG, PKIG, FZD7, SPECC1, ATPAF1, FUT2, PABPN1, C3orf52, AMPH, ARF5, CCSER1, NDUFA7, SEZ6, BCAM, SGTB, MEIS1, GNG2, LMBRD2, PTCD3, RAB2B, ITM2C, SMPD3, KCTD17, SCCPDH, ATP5F1C, PLEKHA6, CISD2, PEBP1, FAM110B, JKAMP, RIC3, AIDA, PRMT9, WDR7, SGIP1, IGSF10, RBBP4, IDO1, RTBDN, DAB1, EIF5, SYT11, NGFR, NPTX1, VSIG10, IREB2, LIN7B, PCDHB10, GALNT1, FMO5, GSK3B, HHIP, VDAC3, SLC26A4, SOX9, LAT2, GPC4, APH1B, RHBDD2, ANO9, PKD1L3, BEX3, PDE4D, POLR3E, SLC26A9, FGF12, ASAH1, PRICKLE2, SCG5, WNK3, AFG3L2, WLS, GSAP, MFSD12, BOLA3, PPIF, SYBU, CALR, BBIP1, KTN1, TNKS2, KLHDC2, CDK13, BCL2L2, COX20, CALY, FNBP1, PLPPR2, TMEM255B, TERF1, EXTL2, BBOX1, SPTLC2, TRPM2, WDR11, USP3, KDM4B, CEP15, OCIAD1, SUMF2, ABCA5, SP100, FRY, TSPAN6, PBRM1, SF3B1, GABRB3, SNED1, ENOPH1, MANEAL, C1orf21, XBP1, F8, PLS1, NUCB2, TCEA2, TMEM45B, SPOCK1, CALCA, PCDHB14, FAM174A, TEAD1, ECRG4, DBI, CRYL1, BCL11A, SNAP25, PEX5L, B3GNT7, CEL, FBXO9, ARHGAP18, SMAD1, RNF213, AFTPH, ATOX1, BEAN1, LCN12, ERICH5, CLCNKB, SPP1, RASL12, DOHH, CTTNBP2, GNB5, CADM4, LMBR1, TAF9, PTPRN, ACADSB, WDR1, ITFG1, TMEM178B, BEX5, SAMD5, PLEKHG5, PI4KA, SINHCAF, GDAP1, PLEKHG1, FKBP1B, PTGS2, SLC4A7, PAQR8, PXK, CDKN1C, XRN2, DGKI, SCGN, PPM1B, GRAMD1A, TCEAL8, CALM3, FBXL17, BSND, NPC2, SH2D4A, PRUNE2, CRELD2, CCNI, DEMA1, ARPC5L, PAM, BDH2, GAB2, SLC7A4, CPQ, DEAF1, TMSB10, FIBCD1, MIDEAS, FGF1, PLAAT3, TMED8, STT3B, TENT4B, ELF3, STX1A, IFI27, COPA, LDLRAD4, SOX21, ADA2, CHST15, ASPHD1, SPTB, DDAH1, C1orf115, KAZN, LAMTOR4, SOX2, HNRNPM, EFNB2, ELAVL1, DYRK1B, C17orf58, SLC35D3, SLC7A14, LRRC24, SNX29, HNRNPA0, ERI3, TP53I11, CCNQ, LIG4, MB, NEGR1, ATP5F1E, GPR180, RAB3A, CFAP36, MTR, RAB3B, PDE4DIP, ZDHHC2, KDM7A, B3GALT5, PYROXD1, OSBPL3, TDRP, SYN1, SLC75A1, VIM, SCX, EZH2, SV2A, IGFBP2, CTSC, CREM, SIRT2, DDX39B, STRIT1, CMPK1, TUBE1, PMCH, RIMS2, GRAMD1B, CCT3, NLN, TRIM33, CD47, RIMBP2, CADPS, TMEM134, H2AC25, SCN7A, CBR1, FAM169A, FAIM2, TMEM117, RNF19A, TENT5A, CHRNE, KCTD12, CHST11, SESTD1, FGFR1, SLC6A4, TM9SF3, ARSJ, ICA1L, TCERG1L, CEP290, MEIS2, PLEKHO1, ACVR1C, CCND3, PRDM5, ABCA9, INTS12, PIGT, ELF1, CYTH2, LYZ, DEFB1, TMEM158, ATP6V1F, ACP2, PRKAB1, CREB3, FGFR1OP2, LGR4, TTYH3, SKIC8, RHOBTB3, HNRNPAB, BTG2, PREPL, ADAM10, PRPF40A, MTMR7, PPP1R12B, KCNJ6, GOLT1A, MEX3D, SLC16A7, PCNX2, THTPA, ABO, CBX3, GCSH, GAS6, COL21A1, MXRA7, QSOX2, IGF1, GOLPH3, TSTD3P, EDEM3, CHID1, MAN1C1, PLPP3, GALR2, PCSK5, ACOT13, PITPNC1, CLMN, NDUFAF3, ATP6V1G3, PIAS1, VPS29, SYT13, ATP6V0D2, RAB21, PNN, SPAG16, NFU1, ATP6V0A1, RNF130, RB1CC1, NDRG4, CDKN2C, ABCA6, SAV1, SGCE, LCORL, ST7, GMFB, BCL2L11, MEIS3, FAM219B, RHOB, C2CD4B, OAZ1, CHAC2, ARID1A, NSD1, SMIM30, GTF2I, HOMER3, FXYD5, USP27X, CAB39L, GIPC2, CCDC34, HEXB, CD177, TNNC2, GP2, NNAT, MAP9, LIN7C, CHST3, NUMA1, VWA1, SLC14A1, SHISA2, TMEM263, RCAN2, KIF3B, CMIP, MAPK8IP1, METTL21A, GJB1, BEX2, ITGB1, COX7B, MFAP3L, SCN1B, YAF2, TIMP1, SLC35B4, SYNE2, RGS4, TMEM64, ZNF322, SDSL, APLP1, LOC107983987, CLDN5, MAD1L1, TFG, HTATSF1, AP1S1, SAAL1, DYNC1I1, PUM1, NAP1L4, OSBPL6, SDF2, MRS2, STXBP1, CIT, VMA22, TMED9, IL18, SLC29A1, PITPNA, RAB40B, TMBIM4, BPGM, FOLR1, TPM3, TLE5, ERBB3, TGFBR2, RTN1, AIMP2, HCCS, FJX1, MFSD6L, FOXI2, ZSWIM7, LGALS3BP, PRR5, TTLL7, RAPGEF5, RTF1, DIRAS3, BRSK1, ZBED11, NEBL, MARK1, COPZ1, FGF14, TMEM9, HSD17B2, SLIT1, NR1D2, DIP2B, ALKAL2, FAXDC2, EXTL3, SELENOW, THRAP3, SPATC1L, SP110, TNFRSF18, POU2F3, SEZ6L2, HOXB6, BRD3, FBXL16, RANBP3, TTC32, CHPT1, GPRIN3, MORC4, CDC14A, ANKRD6, MAPK8IP2, PTPRH, SRRM4, SLC13A3, STAC, MYO1B, RCN2, RELB, EXOSC4, ST8SIA6, CYP26A1, RWDD1, PTK7, KHDRBS1, SH3BGRL2, STAMBP, OGDH, ABHD11, PDIA6, MEAF6, CES4A, KCNC3, TSPAN14, TLE6, CXCL14, MAPRE3, ATP2B1, NARS2, CCDC80, ATP6V1H, R3HCC1, STMP1, MFAP2, MAN1A1, CNOT2, TDG, IGSF22, ASAP2, PCGF5, ADI1, FXYD3, PTMA, AGT, BAZ1A, TMED10, HOXB3, SLC49A4, APEX1, PPP1R7, MBOAT2, DLD, PEX39, SMARCA4, CCDC148, GLB1, RCC2, PICALM, ASAP1, NIN, SPINT1, MEX3A, TRAPPC4, TEX2, SMIM12, FAM149A, CAVIN3, ACSL1, TAPBP, TM7SF3, PUS7, LAMB1, KIFBP, PRKAG2, GNG11, MYH7B, TTC7B, TGM2, DCTN2, OXCT1, MISP3, DAP, CMAS, SIK2, TMPRSS11E, SMARCC1, STXBP5, RGS7, SLC7A11, JAKMIP2, MORC3, MORN4, SLC1A1, SYT14, KCNJ2, PRKRA, COQ9, S100A13, PSD3, SEC61A1, NMNAT3, MLLT11, REC8, TRIM9, AMACR, CCDC6, ABAT, ELAPOR1, SLC12A5, A1BG, ANAPC16, DPYSL2, PGAM2, MAP6, PGM1, PCP4, OGA, KDM6B, TDP2, PARD6A, ETS1, BAIAP3, STK25, CACNA1H, EBP, E2F3, KYNU, PARM1, BRK1, NONO, RPAP2, IZUMO4, PPP1R1A, FAM171B, SSBP3, CHMP2A, THBS1, SPG7, LRATD1, MAP2K6, ALKAL1, GNAL, TMEM184B, PEX7, TNNT1, BEX4, DSG2, PACS1, MR1, ENPP4, TSPYL4, GMDS, CHRM5, COCH, ENTPD8, ANXA1, VBP1, SSR2, KDM1B, CDC42BPA, NDUFAF5, VAMP3, HIGD2A, DPP7, VPS37A, SLC6A17, CBR3, MOB3B, TMF1, ANK3, EEF1E1, NR2F1, NDUFA6, TNFAIP2, RNASET2, VPS54, LDLRAD3, GLRX2, CNN3, TMEM53, NR1H2, GUF1, MED27, NOSIP, IL32, MAB21L3, GPR160, STK38, CCT6A, DDX4, IFT172, IP6K2, MSRB2, VDAC1, RABEP1, JPT1, MFGE8, IL10RB, ALDOC, RNASE1, RAD23B, AOC1, NRIP3, TCEAL9, FAM131C, ADAM28, ELP6, CELF4, JAKMIP1, OR51E1, LGALS9, EFR3B, ZC3H12C, PLIN5, TMEM141, IRX2, CADM1, ATOH8, SLC9A2, DPP10, CSRP1, VWF, PON3, BCAP29, KALRN, GNGT1, PCBP4, EHMT2, ITGAE, CKS2, TM9SF2, ZNF195, TXNDC15, SDK1, DYNC2LI1, PPP2R2B, ZNF292, RBM24, ENO2, MICOS13, GLDN, ZNF302, PITRM1, ABCA10, TMPRSS3, RETREG1, TWF2, UNC79, STMN3, HDHD2, ZNF300, NEMF, NR0B2, FGF13, TRMT9B, CACNA2D1, JTB, PPP6R1, ANXA6, RNF152, PYGB, PHF6, SDC2, NOS2, ITPR3, ID3, DGKB, SIDT2, ANXA3, LONRF2, CLDND1, SUSD6, ZSWIM6, BUD23, MAP2K1, PLLP, SLC27A4, GNAQ, KCNC1, RAB20, ISCU, TMEM150C, SQLE, URB2, EIF2AK1, FZD9, NCOA3, PCSK2, DDR1, SPIC, UBXN1, TMPRSS13, CMBL, HSBP1, KPNA5, ZBTB16, SELENOP, ADIPOR2, CD82, PSMB10, PRRC2C, SLC9D1, GTF3A, PLXDC2, COX16, CAB39, CD276, PCDHB2, ESPL1, RAB39B, MTSS1, IGF1R, PPFIA3, TSPAN15, ACTL10, ATP1B1, CIAO2B, NAPB, DUSP26, CEP68, TFF1, CDK5R2, MTURN, GRP, EHF, SDR16C5, ENAH, LIMD2, ADCY1, RHBDL1, ODC1, ARB2A, LMBRD1, PRKAR1A, WFS1, CUL4B, CERS4, FAM24B, UCHL1, DPM3, NBDY, ATP5MC3, TIPRL, SMYD3, UAP1, TK2, MIMS2, TFPI, EYA1, GRIA2, HNRNPA3, OPTN, SCGB2A1, HHAT, FEM1C, UNC13A, YTHDF2, MED12L, ERICH3, PRAG1, CFAP65, KIF3A, ZNF483, C1GALT1C1, UNC80, PHTF1, SRD5A1, MXI1, SERPINF1, DOCK1, UBL4A, P4HA2, CDKN2D, PAK5, ST3GAL6, SCN2A, HMGB3, TRIM36, DYRK4, SUMF1, GTF3C6, OSBPL9, CBX7, ZNF3, SLC35A5, HHATL, PLPPR1, ACYP1, HSD17B14, TSR2, NOPCHAP1, DPH5, ECI1, LRRFIP2, FGFBP3, PAFAH1B3, TBC1D14, C18orf21, TMTC1, MED28, HCN4, GALNT11, LLPH, CTNNAL1

Column: 41467_2020_16239_MOESM7_ESM.xlsx-40_Fig7f-Gene
Genes (71): TMEM176B, IGSF8, SEC11C, MUC20, CLCNKB, ATP6V1A, POU2AF3, SCG5, NREP, TMPRSS11E, MYB, BPIFA2, QPCT, IGF1, PDE1C, NICOL1, FGF1, CHGA, SLC35F3, PTGER3, NEB, GJC3, ASCL3, CFTR, CCSER1, ADGRF5, CLNK, ATP6V0B, GRP, STMN1, SCGN, TMEM61, CALCA, TMEM176A, STAP1, SYT1, AZGP1, PHGR1, ATP6V0D2, PCSK1N, FOXI1, ITPR2, BSND, HOXB5, HEPACAM2, ASCL1, IRAG2, IL23A, SLC29A4, KIT, CRYM, FMNL2, SMARCC1, RARRES2, CEL, SCG3, HOMER3, SCG2, MARCKSL1, DBN1, DGKI, SOX4, POU2F3, CHGB, ITIH5, CPE, RCN2, DAB1, SCNN1B, MEX3A, CACNA1A

Column: 41467_2020_16239_MOESM7_ESM.xlsx-41_Fig7g-gene
Genes (10): FOXI1, ASCL3, CFTR, ASCL1, FOXJ1, GRP, ASCL2, SCGB1A1, POU2F3, MUC5B

Column: 41467_2020_16239_MOESM7_ESM.xlsx-43_FigS9a-Gene
Genes (194): LYSMD2, NKD1, RASSF6, MXD4, JUND, MGST3, MEIS2, TRPM5, ESPN, VAV1, TCERG1L, GNG13, GNB3, ISL1, RGS13, PCSK1, ID4, PRSS53, CD9, MAFF, TMEM158, TSHZ2, BEX1, HMX3, CMIP, MRFAP1L1, DCLK1, MECP2, MCTP1, GUK1, SH3BGRL, HCK, HOXB2, GNAS, HIVEP3, MATK, TSPAN6, IQGAP1, ZMIZ1, MAX, INSM1, FOXE1, IVNS1ABP, HOXB5, STMN3, RAC2, PIK3R5, ATP1A2, OVOL3, ASCL2, AVIL, CXCL13, CCDC28B, TMEM245, COCH, FOXI1, YWHAQ, THAP11, SNAP25, ALOX5AP, RBPMS, MTHFD2, ZFP91, LY6G6D, RASD1, S100A1, CD47, RORA, ZBTB20, HOXB6, RUNDC3A, ATP6V0D2, CD300LF, FOXI2, NFATC1, PARM1, FXYD6, ALDH2, DNAJC12, SCG5, SOX9, ABHD16A, SH2D7, POU2AF2, COPRS, KCTD13, MOXD1, BMX, UCHL1, ITGB7, RGS2, BEX2, PTPN18, HOXA4, ZNF410, P2RY14, HOMER2, HOXB4, SYT7, CALCA, GNAI2, ETV1, ASGR1, IGFBP5, PPARG, SPIB, SLC12A2, TMEM163, CHGB, OVOL1, HMX2, TCF4, ZNF358, SYN2, CHGA, STAP1, EHF, RPS26, LRP11, NRIP3, INPP5D, RBP4, TOX, IGSF8, ANKH, LY6G6F, TFCP2L1, CHN2, NFE2L1, ETHE1, SNCA, GNAT3, POU2F3, PTP4A3, KCTD12, CAMTA2, TSC22D4, CACNA2D1, PTPN6, ATP6V1C2, MBD3, PATZ1, CD81, ARID4B, ATP2A3, SOX4, DDC, MRPL54, LY6H, FYB1, PKIB, ZNF148, ZNF428, HAP1, HOXA5, NRGN, H2AJ, MRFAP1, FOXA2, PLAC8, DPY30, BHLHE41, IRAG2, REEP5, BUB3, CFTR, BPGM, ARID1A, ANXA4, KRT18, SCG2, PLK2, ASCL3, LMO2, HOXA3, ASCL1, GADD45A, CALM2, SNX7, ZNF512, ALOX5, ATP6V1E1, PIK3CG, SIX2, PLXNA4, CIB3, ATF4, CPLX2, PDE2A, NFIX, NGF, SH2D6, HES6, LTC4S

Column: 41467_2020_16239_MOESM7_ESM.xlsx-44_FigS9f-gene
Genes (200): CENPU, FBXO2, SPARCL1, FEN1, CXCL2, MYBL2, NPPC, CKAP2, MCM5, H2AZ2, MMP10, CCNB1, H2AZ1, HMMR, PPP1R12B, DLL1, LIMA1, TPX2, ARL6IP1, DUT, PNRC1, TUBB, ABCC3, IFITM2, TNS1, ALDH3A2, SMC4, CDK1, STING1, TMEM106C, PBK, TYMS, FAM111B, FAM133B, CEBPD, SERPINF1, BRCA2, DST, NUSAP1, LY6D, CENPM, ANOS1, IFITM3, GPR155, DHFR, SLC6A6, PTPRZ1, TXNIP, ZWINT, CENPH, DKK3, KPNA2, CYP24A1, C1R, CKS2, KIF20B, C1S, ANLN, CCL2, DTYMK, FTL, DLGAP5, TSC22D1, STMN1, FLNA, THSD4, ID1, MCM4, CENPE, LOXL4, KIF11, ARID5B, RANBP1, EMP3, ASPM, MAD2L1, SMC2, HCAR3, EFEMP1, NGFR, H1-1, LMNB1, BCAM, TACC3, IFITM1, GMNN, CENPX, TMPO, KNL1, FHL2, ELN, PCLAF, TP63, CAVIN2, MKI67, GSTO1, FANCI, FLRT3, TOP2A, SULT1E1, NASP, ETS2, NMU, KRT17, LMO4, TK1, ATAD2, CENPW, HMGB1, RASSF6, G0S2, PCP4L1, UBE2T, KIF23, MCM3, NOP53, H2AX, CAVIN1, MCM7, SNCA, H1-5, CIRBP, ZFP36L2, CDKN3, DCN, LTBP4, F3, CENPF, MMP1, CCN1, NFIB, TAX1BP3, DLK2, FCGRT, NR2F2, UBE2S, NFKBIA, AURKB, PRC1, CDC20, CH25H, JUNB, CEP55, DUSP6, NDC80, NUDT1, DNAJC9, RRM1, EIF4EBP1, DUSP23, H1-3, GGH, CLSPN, BIRC5, ALDH3A1, POSTN, ASF1B, JAG2, SOD2, PTTG1, SELENOM, HELLS, CCNB2, HSPA2, JUN, GINS2, TNC, WNT4, HMGN2, TSLP, UBE2C, LTB4R, PRNP, PDPN, CKS1B, H4C3, POU3F1, ANP32E, ESCO2, CENPK, DEK, BTF3, CCNA2, IL33, SPRY1, EGR1, PCNA, COL7A1, RRM2, NUF2, KRT15, DNMT1, ITM2A, CLSTN1, TUBA1B, ADIRF, GTSE1, LAMB3, HMGB2, PIK3R1

Column: 41467_2020_16239_MOESM7_ESM.xlsx-46_Fig8c-Gene
Genes (170): MYL9, ITIH5, PCLAF, CIMIP1, PTTG1, CCNB2, CLNK, RARRES2, S100A2, NDRG2, DGKI, PSCA, TMPRSS11E, TOB1, NCOA7, TCN1, SIVA1, CCN1, TSPAN8, FOLR1, CH25H, MMP10, C3, EFEMP1, CEACAM6, CTNNB1, EZR, BSND, FOXJ1, BCAM, NIBAN1, PHLDA2, HSP90AA1, FAM3D, IL33, HMGB1, FOXI1, DNAAF1, SAA1, H2AZ1, MSLN, ACTA2, DRC3, KRT13, S100A10, CEBPB, WFDC2, TPM2, DNAH12, SPARCL1, EFHC1, TUBB, SH3BGRL3, F3, FHL2, VMO1, ADGRF5, CFTR, PIP, TMEM61, ETS2, TMC5, KIFC1, ITPR2, ATP6V0B, S100P, CYP4B1, CFAP144, BPIFA2, PIERCE1, FST, ASCL3, CLCNKB, CFB, G0S2, SPINK5, SERPINB1, GSN, CIMAP3, CYP4X1, SCGB3A1, NUSAP1, TSC22D1, SLC35F3, FAM133B, MIA, GSTA1, IGFBP6, H2AZ2, ZG16B, SAT1, CD55, HMGB2, ST6GALNAC1, RDH10, NUDT1, CCL28, ANXA1, PTGER3, AGR2, DMBT1, CCDC17, LRRIQ1, CEL, ROPN1L, ZWINT, CAVIN2, PI3, LRRC26, MSMB, TUBA1B, DEK, CLU, TOP2A, ID3, TK1, SCNN1B, CIMAP1B, TPPP3, DUSP1, FOS, STAP1, TAGLN, CKS1B, SCPEP1, ZMYND10, MMP7, ZDHHC12, COL17A1, VIM, CP, PDE1C, FTL, IGFBP2, KRT5, SLPI, KRT14, ZFP36L2, CYP2F1, CDT1, TYMS, CDC42EP5, MUC1, LCN2, RARRES1, UBE2C, KRT15, SPMIP6, TSC22D3, SAA2, LGALS7B, CKS2, BIRC5, AKR1C2, PBK, CDHR3, CTSC, CLDN10, ATP6V1A, SLC6A14, TXN, MT1X, LMO4, AGR3, IGF1, IER2, MUC16, VSIG2, PSENEN, ATP6V0D2
